Gene lists read by software from the paper's tables and supplementary files (Rummagene). Names were converted to human gene symbols, whatever the organism studied; row order is not kept.

Genes (6): ACTB CXCL8 FPR1 FPR2 FPR3 IL6
Column: 42003_2024_6197_MOESM1_ESM.pdf-5-Gene_symbol

Paper: PMC11074269
